Gene lists read by software from the paper's tables and supplementary files (Rummagene). Names were converted to human gene symbols, whatever the organism studied; row order is not kept.

Genes (11): ACSL1, CCL20, CLEC5A, F3, GPR132, IL1RN, KCNJ2, PLAUR, PRG2, SLC2A6, TNFAIP6
Column: ehp-119-628.nxml--Unnamed_1
Caption: > 1.5-fold at the top three doses, and > 1.3-fold at the lowest dose (**Table 4**)  Potential biomarkers of benzene exposure based on gene expression ratios relative to unexposed controlsSymbolSERPINB2bTNFAIP6IL1AbKCNJ2PTX3bF3CD44bCCL20ACSL1PTGS2bCLEC5AIL1RNPRG2SLC2A6GPR132PLAUR

Paper: PMC3094412
